Gene lists read by software from the paper's tables and supplementary files (Rummagene). Names were converted to human gene symbols, whatever the organism studied; row order is not kept.

Genes (17): CKMT1B, AKT2, PSMD3, PSMB5, AKT1, AKT3, SLC16A12, CKMT2, CKM, SLC2A4, IGF1, PRPS1, SGK1, CKMT1A, GATM, SLC6A8, CKB
Column: nutrients-17-00651.nxml-Table_1-Gene_Symbol_Homo_sapiens_txid_9606

Paper: PMC11858045
